Paper: PMC11106515
Source: Rummagene, which extracts columns of genes from supplementary tables. Genes are given as human symbols even where the study used another organism, and not in the table's order.

Column: CTM2-14-e1682-s004.xlsx-Table_S7-Unnamed_10; CTM2-14-e1682-s004.xlsx-Table_S7-Unnamed_11
Genes (381): MED13L HIPK1 FGF14 CHST8 CDH13 GINS4 SEC16B CLIP2 GABBR1 MANSC1 NMNAT2 ANKRD49 RAB12 KLF6 ENTREP2 POP7 GABRA5 MTRFR CLNK EGFLAM ZBBX ACBD6 UROD C9orf50 ICE1 CFH KSR2 STMP1 BCL10 NR3C1 LRIG2 SPON1 CRBN PPP6R3 NTM CDH10 SOX4 TMEM45B IQCJ PRG4 SAR1B EPHA3 RGS5 RASGEF1C HECTD3 MYO16 QRICH1 GFPT1 GPC1 FADD DAB1 PTPRJ RAD52 SRF CENPQ NTNG1 SRRM1 PEX7 COX7B2 ALDH16A1 SREK1 GRM8 KIF26A PTPRD SEC22C ELP6 WDR76 LRRTM3 PLEKHG1 PTPRM CNTN1 DECR1 LAMC2 NTMT1 APBA2 SYNPO2 ASTE1 IBTK MEGF11 DOCK3 SEMA3E CXCR1 PDE12 CDK5RAP2 ZNF608 ZNF770 FBXL14 UHMK1 UGT3A2 BNIP2 NDFIP1 CDC20B GIPC2 DCTN6 TBXAS1 FAM91A1 DCC RTRAF ABCD3 HAPLN1 DHCR7 ERN2 PDE3A RAD51B PRR3 HDAC9 STPG2 FARP1 ATP1B1 NRP1 CEACAM20 HAO1 SHANK2 SPAG16 DNAJB11 RALGPS1 LRRC4C ARHGEF12 KLF12 CDK2AP1 SMYD3 OLFML3 PLK1 OLFM1 CTNNA3 MMADHC CCN4 ZNF202 THSD7A ZBTB20 ABHD11 TSEN2 VPS52 CSMD1 PSEN2 NRP2 ZRANB2 TMEM18 LRP1B HTR1B SPRY2 LRRC7 ETV1 NRG1 MICAL2 HDAC4 ADGRV1 KIF5B CITED2 MAD1L1 CENPP CHCHD4 CCND2 SEMA6D FAT1 ADSL RPS18 FUS CLIC5 TM4SF18 MTHFD1L SLIT2 BCL6 JAG1 YARS2 RUFY1 DGKB OTUD7A NEK11 SEC31A HEXB IMPDH2 PIERCE1 TRA2B COL23A1 C16orf95 GPX8 ERC1 MMUT HDAC2 SYNE1 MRPS5 CDH11 SUCLG2 ST3GAL1 IFT22 NUDCD1 TSC22D1 PIK3R1 ZC3H11A ODC1 SLC3A2 NOL8 INTS10 MDGA1 NAP1L1 EYA2 SPMAP2L ERLIN2 ASTN1 RASSF8 STXBP5 KCNE2 ENY2 UBE2E1 SETX METTL4 DHX30 NUF2 C8orf58 TOM1L1 UCHL1 CCDC28A GAN ARL6IP5 LMOD3 MTPAP AIPL1 PACRGL QKI ESRRG NALF1 DNAJB12 WDR37 YIPF7 HMGCR TRPM3 OPCML FAM135B PCM1 TMEM14A BOD1 LETM2 POLR1F NANOS1 MYLK4 GIMAP8 SLC38A9 ATXN1 GALNT13 TCF7L1 MYO10 PARP1 PARD3 GLO1 EPHA6 PRIM2 DDX1 MYC COPRS SHH DNM1L ASIC2 PRDM15 MECR AGAP1 FYN SEMA3D HOMER1 GNL1 CDCA2 SLC35D4 HNRNPUL1 MTRR HS2ST1 PTPRU CNTNAP5 C1D UTP11 CYP2A6 MATR3 LARS2 HSPA9 EGF MYL12B CCDC170 CMSS1 PPP1R26 GULP1 PDZD2 PCBD2 NID2 TBX2 CABYR TANGO6 NPHP3 DOK2 NEBL NAV2 C2CD5 PCDH15 SMARCA5 PMVK BRMS1L MAP3K1 DUSP4 F5 ASB7 KCNIP4 PVR RRAS2 ELN C5orf47 TGOLN2 PNOC NPM1 NTRK2 SHROOM3 NRXN1 DRGX OAT AXL XXYLT1 FBXO4 TBCCD1 LARP4 MRC2 CADM2 WFDC3 ITPR2 SLITRK5 MGST1 DGKG CUL9 GRHL2 HEY2 ULBP3 TAFA5 CRTAM ADAMTS2 SACK1F PARD3B BMPR1B ROBO1 NDUFAF3 FGFR1 RALYL SORBS2 SGSM3 TUBGCP6 ENTPD4 UBE4A UPP2 PIH1D1 ID2 TEAD1 CDC25A KAZN ADAD2 CUX1 HDAC11 WNT7B DLG2 ADAMTSL1 WNT5A TMED7 EVC CYP26B1 EYS RND3 LSM5 COG1 MACROH2A2 EDRF1 ZFAT LINS1 SATB1 TMEM192 KCNC3 NCOR2 HS3ST3B1 FAM162B CCAR2 SLC45A1 SORCS2 IRS2 STX2 BST1 ANAPC4 TTC14 CAMKMT

Column: CTM2-14-e1682-s004.xlsx-Table_S9-Unnamed_1
Genes (1014): CNTN6 PEX14 OTUD5 GRIA3 SYT1 IPO7 PACSIN1 SPARC CAPS2 XPOT TNIK ST6GAL1 FGGY VDR IGSF6 PRMT7 APBA2 FGFR1 WDR87 CCDC85A CCDC47 ZNF804A HECW1 MKX EDIL3 OSBP2 NELL1 RAP1GDS1 GAS2 RPP30 SLC9A9 ANO2 MMP20 NTRK1 CACNB2 MGAM PROB1 PCDHGA6 TTLL1 PRKN PPP1R12B SLC8A1 SORBS2 FRMD3 IQUB SYT7 RASAL2 HABP2 OSBPL3 BNIP2 MAST4 ASB7 ODR4 RGMB PARD3 CA10 ZFR SNRK PCDHGB5 RANBP17 FRMD4A KCNMB2 ENPP2 TTN SCN4B CCDC6 LTC4S PIAS4 NIPAL1 MZT2A NEIL3 SPTAN1 USP24 CSRNP3 SPTBN1 WWOX POLR2B FOLH1 DAB1 PCDHGA7 ST8SIA4 GALNT13 DDX21 STK3 HUWE1 AMER1 BLK ADGRF3 KCNIP4 AKAP19 FAAH2 IL18R1 MSH2 SDK1 UBE2E3 PCDHGA11 GFM2 ATP6V1E1 SNAI1 KCND3 POU1F1 MID2 PBX3 STMN2 FBXW11 ABCA4 DPYD ABCA12 CNTN4 AUTS2 FYCO1 NDST4 FNBP4 WDR72 METTL9 ATG2B OXNAD1 NPAS3 MRPS27 NDFIP1 EPPIN PCDHGA8 FLVCR2 ERC2 AP3S1 FGF10 ERP44 SEC24A PPP2R2C PBK KCND2 EIF2B2 H1-2 EXOC6 RAD54L2 UHMK1 RRM2B TACR1 LY75 DIP2C SRP72 ZC2HC1A NLRP11 MED1 FARS2 CCND2 SH2D4A ZNF354A PTPRN2 COL8A1 CACHD1 PCCA GGACT AP1B1 MYO1D CAMKK2 HECTD2 PLA2R1 ASIC2 ZNF219 PIGK TAFA2 SNX6 TNKS2 PCDHGA1 DSN1 MIER3 MYRIP SP100 BICD1 IARS2 ATP9B GXYLT2 NFIA CLEC9A EIF4G2 DPYSL3 CCDC40 SLC35E1 SLC4A4 NELL2 PHC2 RPRD2 MYCBP2 SLC36A2 PATJ TMEM266 MYH15 NTRK2 DOCK4 MIB1 USP6NL MSRB3 BPIFB1 HAUS5 OGFRL1 SNRPD1 PCDHGA5 SLC6A5 GLRA1 GRM8 TIGAR RNF141 NRF1 RPS6KA5 DEPTOR UNC5C KLK11 ATP6V1D SYK PFKL CPEB2 SCUBE2 FAM81B FAAP24 NCALD F8 TCN2 TRPM8 EPHX2 STXBP5 NRG1 COL3A1 M6PR ELAVL4 ITGB7 RUNDC3B TMEM233 PKN2 PAPPA2 GPC5 OPN5 PELI2 FASTKD3 NAA25 DENND5A LARS1 RINL IL12B KCNH8 FHOD3 DDR2 MGAT4B LAMA2 SOX5 SCN5A TNNT1 STAB2 EFHD1 TAMM41 PAX5 CCDC146 TBK1 RABGEF1 LRP1B SEMA3G UMAD1 PRKAA2 SMARCA5 RUNX2 TMEM117 SUSD1 ZNF573 PLPPR5 KHDC1 ZNF100 ZNF468 IGF2BP1 TLDC2 NDST3 TAF4B PER2 ACVR1C SCN11A LARGE1 AZIN2 TMEM232 MAP1B CEP128 GPA33 LZTFL1 DHX9 LYRM9 RNF212B TBC1D12 CRB1 SNTG1 ASH2L CASD1 KIF9 DOCK1 CLSTN2 NUP43 AMBN PREP SNCAIP FASTKD2 MAGI2 SMPD4 NUP155 FERRY3 FSAF1 XKR4 RGS7 BTRC BMPER RPA3 SPRY2 CKS2 PINX1 ZNF599 HELZ RYR1 MSANTD3 CRAMP1 SHROOM4 DAB2IP CHRNA3 TNRC6B POU6F2 ZNF608 IFT172 RAD21 GCN1 RMND1 MBNL2 ATE1 SPATA13 DNAI7 DOK5 GUCY2F THY1 DIO2 HSD17B7 SYN3 CSTF2 PRELID3B THSD4 TRAPPC8 CTBS RAPH1 RABGAP1L FNDC3B CNOT2 GRM5 PEX5L ZNF727 CSMD2 H2AC6 DNAJC13 ARHGAP26 NUDT10 ODF2L TENM4 AVEN DCAF7 TLE1 H2BC17 ELOVL5 MGST2 L3MBTL3 MTMR9 PPARGC1A SEMA3E PAM SRGAP1 BPTF SLC16A7 PEX2 CHRNA2 ZNF845 CPM ATP1B4 SQLE PCDHGB1 TEC ATRNL1 ABCD3 PTPN22 DHRS7C ABL2 LRP3 SALL3 NFKB1 EBF4 WDR17 ENPP1 GLYATL2 BBS9 KIAA1217 PON3 RAB7A FBXO17 PLBD1 DUSP5 GTF2B ACVR1B FOXO1 ABCC4 KCTD1 ADAMTS9 CYP2C9 PCLO PPP1R37 PIWIL3 EXOC4 VPS41 TSEN2 LAMB4 MTR ADAMTSL1 GAPDHS ALDH8A1 RORA BEGAIN PLCB4 MORC1 MAGEL2 PCDHGB4 NETO1 CFAP20DC SYT13 FBXO28 GALNT18 FOXP1 ALPK3 DGKH TFIP11 ADCY8 CAMK1G RCAN2 ELP4 TEKT2 PGAP1 IFT20 GRIP2 PCDHGA10 ZNF208 UNC80 TRMT1L PCP4 SKAP2 MCTP1 MED17 PRDM4 CITED2 ADAMTS17 FLRT3 PRR16 CDK5R1 PDE3B CHRM5 MAGI1 CPNE9 SCN7A CACNA1E DBF4 INTS10 THAP10 CEP44 DDX42 MAP3K19 DDX46 KIR2DL1 PCDHGA12 MAN2A1 NUP188 FGF12 EPM2A KIFBP EIF2B3 DDX31 GABRB2 FAM114A1 ARMC10 OPRM1 ZFR2 ZNF816 GSK3B MTHFS ARID2 AJAP1 ADAP1 EBF1 OTP CPLANE1 ACYP2 RFC3 SPON1 LRRC49 SETX NBEA NRG3 KCNU1 EPB41L4B SOX7 FIGNL2 LDLRAD3 TSG101 KCNG3 ANKRD44 BCAS3 GABRG2 ZNF695 ENPP6 CALB2 ITPR1 PBX1 L3MBTL4 ANK3 WDFY1 TBC1D5 JMY NOL4L CTNNA2 USP31 UBR1 ZC3H8 DLGAP1 APEX1 ACTR3C TMEM253 NIPBL DMD WASHC5 STARD9 MMP16 MDGA2 HIKESHI MAML3 ABHD5 FMN2 SUCLG2 ECT2L SF3B1 AIG1 PINK1 LRRC37A3 DYRK1A LAMP2 INVS SLC22A5 SLC8A2 FAT1 PTPN5 AMD1 COBLL1 TFG NTF3 KCNC2 PLXNA2 ZKSCAN3 SUGP2 SMAP1 ZNF836 SAR1B SNX9 SMKR1 PCDHGA9 DIRAS2 LRRK2 ZNF454 RNGTT SRSF11 THBS2 KLHL13 RNF213 BCKDHB TMEM62 CARMIL1 TOPBP1 CACNA2D3 CSGALNACT1 NFATC3 PCDHGB6 ZMYND11 AHCTF1 GCKR ANO4 SCGB2A1 EPHA3 LPIN1 TRAFD1 CFAP74 TMEM147 ATG4B DLK1 IGSF21 DNAJC1 RYR2 AASDH ADK CELF2 MMS22L RNLS DSCAM ASTN2 SIPA1L3 MKLN1 PLPPR1 PTPRD AGBL4 PLXNA4 RPS6KA2 GPR156 IMMP2L MTUS2 SBF2 MYO1E PDE1A TRPM6 NOL11 SGCZ TDP1 NOL4 HYDIN ADPRS DCDC1 KMT2C PRKCZ DHX40 CCDC196 PJA2 CALCR ZNF302 IPCEF1 TAFA4 ADAT2 UGT2B17 ROBO2 AKAP13 SNX29 RAB10 MYO18B CASQ2 KCNH1 THSD7A LMO7 SMAD1 SAMTOR LRATD1 HOMER1 KIF26B SLC24A4 THNSL1 SATL1 GULP1 NVL ZNHIT6 MAN2C1 PRSS55 CDK12 KLHL32 GAD2 COL5A2 DEUP1 NNT SCN10A HDAC9 ZNF618 AFF3 HPS5 CHRM3 ABCC2 PLEKHA5 ELP1 GSTO2 PIK3C3 GEMIN7 ZFAT GRM7 RPN1 RBM27 TM2D1 ZHX1-C8orf76 PDE3A KLF7 IL17RC DLD PAK1IP1 TTLL5 TENM3 ASNS UIMC1 ALS2 RFX3 TNFRSF11B TTF1 ARID1B GIGYF2 SEMA3A MACF1 ABCA1 THBS1 EPB41L3 HEXB UNC5A PCDHGA2 VRK2 XPR1 PDCL3 PDE1C ERI2 GTF3C4 REPS1 PHC1 ATG12 NTNG2 PBRM1 FAM91A1 CCSER1 SPHKAP OSR2 AK5 MELK AKAP6 CDH10 UNG SPRY1 CHFR SCCPDH MAK ANKS1B PICALM PTPRU ASRGL1 GRIP1 KAT6B KDM4C PARD3B SENP7 SKAP1 ANKUB1 PRLR KCNAB1 AMPH NOX4 GATD3 PSMA1 CNTN3 PCDHGB3 GPR158 SMYD2 ZCCHC7 PCDHGB2 LNPK VTI1A ACTR3B NEGR1 TMEM164 DHX36 WDR25 ABCA9 KCNK2 ASH1L INSYN2A PCDHGA4 CDH7 NME6 TM4SF4 PHTF2 DAW1 TARS1 FBXO22 PCDHGA3 SRGN DSCAML1 ADORA2A GLS SAMD13 NFATC1 PDC NCAM2 PTPN3 PSMD11 CPSF2 USP40 GRK3 LRRC2 MYRFL RALYL ENKUR NIPSNAP3A NTN1 SMC3 ATP1B1 NRXN3 RND3 MTA3 PSD3 CCAR1 DNAH8 ZNF512 SPAG16 RHPN2 P2RX4 GABRP SNRPN GABRB3 NTNG1 WFDC8 GPR149 PPP1CB ZNF503 CLDN8 PTPRT COL14A1 GPHN PDE4B LCMT1 ABCE1 EPOR COL4A4 DERL1 SCRN1 VPS13B MACROD2 ZFPM2 GRIK2 UBE2I DLG2 TMEM132B FAM184A NRP1 PIP5K1C ABLIM1 KLHL4 HDAC6 ZFYVE26 FBXL3 MAD1L1 LMX1A PPP2R2B P2RX7 PPAT SIN3A FNDC4 ZDHHC14 RNF6 AKNAD1 EFNA5 VAV3 MATN1 ZEB1 FBLN7 TGS1 SCYL2 SRP54 RPS19BP1 LYST ATP10B TMTC4 DOCK5 ICOSLG PIP4P1 AMN FBXO36 ATP10A QKI KLF6 LRRC7 CECR2 RELN GOLGA8B SHC3 PTCD3 IRAG1 HSD11B1 PGF LRMDA UBE2F USP22 SPECC1L VPS26C ARHGAP6 GUCY2C DNAJC24 NAMPT FBXO6 COL24A1 CDK19 ELAPOR1 ADARB2 TKT DCPH1 KLHL18 C8orf76 PRKAB1 SLC14A2 MARK1 ZER1 CELF4 SLC38A4 CTNNA1 EPRS1 ARHGAP5 RESF1 FIGN CYB561 TBL1X MED23 KLK10 ADGRG6 CFHR1 ALDH1A3 CADM2 CLCN5 STX6 ITPR2 VWC2L ALCAM CSMD1 SETBP1 RAP2A ST3GAL1 GTF3C5 FERMT1 GPM6A UQCC4 CHD9 SLC16A9 SPEG USP39 SLITRK5 CD302 EVI5 RABEP1 MTCH2 LDHA DAO UCN2 TRDN KIR3DL2 COL18A1 PCDHGB7 IDNK COL9A1 PACSIN2 PWP2 NMNAT1 TELO2 TAF2 TYRO3 CCNYL1 AGBL1 ADCY2 DNMT3L PIK3C2G CRLS1 FAM20A SMPDL3A GHR OSGEP DTNA PCYT1A KCNIP1 NBAS ATP5MJ CEP89 BLTP1 ANGPTL2 CHST8 NHSL1 LRCH2 VTA1 RREB1 ABCB1 GALNT11 UBE4B TAFA1 TPM3 PDE4D GTF3C6 PLCB1 FSTL4 CNTNAP2 FAM199X PPP1R3C SPATA16 NOX1 BTAF1 SYNE1 GRIK1 TM9SF4 WASL KIAA1328 RALGPS1 TSHZ2 SMYD3 DCP1A NUP210 FBXO44 CNGB3 ASB15 ADRA1A PXDNL ASB3 H2AC17 CCDC121 ADAMTS2 CNTLN PALS1 HMGB1 C1orf94 BPIFB4 TSC1 PTHLH FAF1 SIN3B LYRM1 HMCN1 ZFP64 MAP4K4 SLC28A3

Column: CTM2-14-e1682-s004.xlsx-Table_S11-Unnamed_9
Genes (10): PIP5K1C OPRM1 FAF1 CACNA1E NTF3 LTC4S ANO2 CCND2 TLE1 MGAT4B
